Paper: PMC13772343 (part 5 of 5)
Source: Rummagene, which extracts columns of genes from supplementary tables. Genes are given as human symbols even where the study used another organism, and not in the table's order.

Column: 13059_2026_4247_MOESM2_ESM.xlsx-Table_S86-Table_S86_Candidate_genes_under_recent_positive_selection_that_are_shared_across_species; 13059_2026_4247_MOESM2_ESM.xlsx-Table_S90-Unnamed_2
Genes (2099): GHR, SH2B3, RAE1, IGF2BP3, NUDT9, SAE1, PLCZ1, ASB3, LYPLA1, HLCS, FAT4, KCNC2, NWD2, HECTD4, RPH3A, KIF5A, SPATA13, PLS1, TEAD4, PUM2, MTMR10, GALNT11, CACNA1I, PTPRG, TYRO3, AKAP19, KAT2B, MAST2, HMCN2, ADGB, MLKL, CEP85L, TOGARAM2, PLXNA4, NEDD4L, MAPKBP1, SPTLC3, RIPOR2, DPF3, CDK6, FRK, FGF9, SLC2A13, SH3BP2, ADAR, CNTN5, A1CF, LRRC7, DOCK2, ANKIB1, ESRP2, C1orf94, GET4, HIVEP3, MERTK, ESR1, SKAP1, LRRC43, NCKAP5, CNTN3, DLG5, PDE5A, SPATS2, SMARCAD1, WDR72, ADGRB3, POU2F2, PRKAR2A, LPAR1, PPP3CB, FBXO8, FKBP5, C18orf54, SLC9C2, THSD4, EXOC4, PLOD3, ETNK1, MYOZ3, CLGN, COL23A1, LRIG1, SMARCA5, SCP2, HMG20A, PAX5, VAV1, FMN2, TSPAN18, JMJD1C, SVOPL, EIF4G3, MAB21L4, COL6A5, NFIA, DENND2C, XKR6, PLCXD3, ZNF679, ANXA4, COG5, TMEM253, TGFBR3, DUSP29, ACTN2, IGFBP7, DCAF1, PCSK2, NAA11, MRNIP, KBTBD11, GALNT2, ST18, COL25A1, TNS3, OR10G8, RNF150, BMPER, SLC9D1, PID1, TLCD2, HELQ, KCNIP4, SRP54, ZNF544, MROH5, GREB1L, GDI2, SYNPO, TSPAN2, WDR62, BOLA3, HOMER2, PDE10A, PDE1A, CMTM7, COPA, TMTC2, MARCHF10, LMNTD1, ULK4, FSIP1, PDZRN3, USH1C, KIF18B, MRTFA, SORBS2, ZNF804A, MACO1, LYPD6B, ZMYND11, DSCAML1, ATAD5, F13A1, BRINP1, CSGALNACT1, ERG, ESPL1, ANO2, TRIQK, CYP39A1, SUSD1, CCDC141, IKZF2, ANXA7, PPARA, PCED1B, ABCC4, MESD, GRIN2A, GLP1R, SORCS2, IL1RAP, ERC2, PTPRK, AHCYL1, GRIK3, CDH10, ARL15, PTPN14, STAM2, MAML2, AK7, DLL4, FOXP2, LARP4, MARK2, KHNYN, COL13A1, ARIH1, ST8SIA6, KARS1, KLHDC4, PTP4A3, INSC, NUAK1, AFF3, LRP2, SORCS3, KMT2A, POLR2C, TBCD, MYO10, FN1, IMMP2L, IFT57, ST6GAL2, IL22RA2, PRKAG2, FAM193A, OPA1, TMEM181, PRKCZ, CELF2, SCN3B, SFXN1, GRAMD2B, CFAP161, RUNX1T1, PI4KB, EFCAB6, RNF220, TCERG1, GRID2, VWC2L, EFNA5, SV2C, RANBP17, DISP1, SUCO, MARK3, FBXL17, FGF12, MTHFD1L, CIPC, POGLUT2, UBE2V2, ZFC3H1, DNAH8, POFUT3, ANKRD17, MGAM2, CNTLN, ATP6V0A4, TNIK, OR5C1, FANCC, STXBP5L, GRIK4, NRXN3, SLC6A6, CDH12, TPK1, FGD5, MOXD1, OTOA, AGMO, GATAD2A, RTN4RL1, ARHGAP42, ENOX1, IL7, CCDC7, VSTM4, CRADD, CNTNAP4, LMX1A, ANO4, ETS2, GREM2, PYGO1, WWOX, CAPRIN2, ATPAF2, PPARGC1A, STAMBP, RGS6, KIAA0753, TCAF1, LGALS8, PPP3CA, POLN, NLRP14, PCLO, PHACTR2, SPOCK3, GPC5, ICA1, CHD8, SDK1, CCNY, LMCD1, DCC, COL24A1, ITPR2, KIAA1549L, VPS54, SNX1, KNL1, FTO, ABCB1, SH3D19, HNRNPC, GALNTL6, KCNH8, AKAP9, IL1R1, COL28A1, GINS4, MDGA2, TAOK3, SLX4IP, TBC1D9, PRKAR1A, BCL2L14, ZC3H11D, EAPP, OPCML, LRRIQ1, NTM, ELP4, NOL11, CRPPA, ATE1, FMN1, HRH1, SH3RF3, CHN1, DDX10, PROKR1, ZNF160, TJP1, SLC47A1, PALM2AKAP2, KCNA6, PSMD14, PRKAR1B, SCAMP5, PDSS2, SLC5A8, DNM3, FBXW4, SYT16, CFAP46, NLRP13, ARID5B, CFAP77, IL17RA, USP48, SPEF2, SPECC1, CAP2, PLSCR2, CFAP61, GLRA3, ANKRD13A, DOK6, KCNH5, FGD4, FAM89A, NPAS2, MYL1, GPR39, PI4KA, LRMDA, N4BP2, RBMS3, IRF2, EXOC2, PHF21A, NSMCE2, PATJ, ZBTB41, RBX1, CTCFL, ARHGEF3, EVL, MDN1, TENT2, TDRD10, EVI5, VTI1A, CD22, CREBBP, PHF3, DHX57, ARID1B, ZNF26, VEZF1, ABR, SULF1, CIT, POLE4, MAD1L1, DRC9, DEPTOR, CDH4, TCF20, HNF4G, EHD4, PDE8A, RCAN2, SRGAP3, ADAMTS16, TULP4, CRIM1, LDB2, COMMD10, AP3B1, DHRS3, MYO1E, LARGE1, CACNA2D3, ZFHX3, SPATS2L, CREB3L1, DEPDC5, DNER, ZSCAN5A, KIAA1671, CRB1, ITSN2, NUDC, CADM4, GRM8, PRKAA1, DCLK1, STARD9, NELL2, PSME4, PHACTR1, BBS12, PIP5K1B, MCCC1, USP43, RPS6KA5, TRIM2, SLC18A1, PIP4K2A, SNTG2, CPEB1, STK32B, FEZ1, BRF1, LRRFIP2, RALYL, MCM3, RSRC1, RNF115, PPM1H, UVRAG, ZBTB16, GAS7, KALRN, GAPVD1, FHOD3, DAAM1, CDCA7L, NSUN6, BTBD9, PHOSPHO2-KLHL23, KYNU, MYO16, FAM135B, POC5, DGKD, EDC3, VAT1L, BPNT1, ST6GALNAC3, TEP1, GRAMD1B, STIM1, NALF1, ZDHHC18, TULP3, SPMIP2, FBN3, EVA1C, CHST11, ATP9A, CYP7B1, UXS1, PLD5, VWA3B, ATXN7, IQSEC1, SHROOM3, RPGRIP1, UNC13B, MRPS23, CCND3, TRAPPC9, GSG1L, SEC14L1, ZBTB21, ANO3, KMT2C, USP32, COX20, RPL21, PHKB, NRG2, KCNK2, ABRAXAS1, NEGR1, SMARCD3, FNDC3B, HS6ST3, PTPRT, KCTD16, SMC1B, TBX15, GRHL2, DDX1, CFAP299, STYXL1, CNTN6, BEND7, AFTPH, KRTAP22-1, LMO7, UBR3, SPOCK1, LIMA1, GOLM2, MLANA, ZFHX4, IMPG2, PTPRN2, RALA, NGEF, SCUBE2, CNTNAP2, GRIK2, IARS1, ZBP1, STARD6, GABBR2, MAB21L3, SP1, CENPW, MALL, ADARB2, CNIH3, LUC7L3, CFAP20DC, CFAP92, IKZF1, RHOBTB3, NPHS1, ERC1, DAB1, ENTREP2, DPP4, TANC2, NFATC3, SMIM31, PPP2R5C, NTAQ1, CCDC30, TMPRSS11A, RAB21, ZFP2, TIAM2, SCG3, CPE, ABCA12, PLGRKT, CADPS, ZFAND4, SGCD, NUDCD3, B4GALT5, CCSER1, TMC2, WDR17, VGLL4, SNX29, PTPRE, TAFA4, GFI1B, AP2A2, CNOT4, COL14A1, NAB1, SLC33A1, DNAAF5, ACOXL, PCCA, SHB, ATRNL1, FBXW11, ATP2B2, CARD10, BTBD10, STN1, BPIFB2, MYT1L, CLYBL, PTGIS, HHAT, ARHGAP31, ESRRG, SLC25A26, MTSS1, IL18R1, USP24, PDE4B, SLC25A17, ADD3, THAP4, ILF3, STYK1, CACNA2D1, KIAA0825, CLSTN2, LUZP2, LAMB1, CYP3A43, STOX2, NALCN, SOX5, IL36B, PITPNC1, GALNT9, PLPPR5, ZNF605, KIAA1217, SCMH1, CD46, LANCL2, DTD1, NACC2, SEMA4F, LINGO2, ZNF174, PRKCA, DENND2B, SMAD2, FILIP1, MIDEAS, PTK2B, ZNF407, RIPK2, CRYL1, MEIKIN, VWF, COQ5, SLC2A9, DACH1, DZIP1L, KCND2, VPS13D, ZNF738, ITPR1, ALX4, CAGE1, TXNRD1, RNF38, PKP2, NOL10, DLG2, AXDND1, ZFYVE28, CCP110, PDCD4, IGSF21, ASH1L, EBF3, PAN3, CCDC117, SOSTDC1, MCM10, XYLT1, JAK1, CSMD1, SPTBN4, MARCHF11, DLGAP1, SKOR2, INPP5B, NRXN1, NEK5, BNC2, NRP2, TMEM239, C14orf132, MIMS1, NYAP2, RABGEF1, TBC1D5, SUGT1, NEB, ZNF469, ASXL3, CSMD2, ELAVL2, USP37, UNC5D, ACOX2, C7, BCL2L11, BDH1, AMBRA1, APOL3, EPHA4, C10orf90, WHAMM, KATNIP, LPL, CDS2, CHL1, COG2, GXYLT2, SNX24, BTRC, C8orf34, CDKAL1, PPP2R2B, TMEM44, NEDD4, DOK5, TATDN2, DPAGT1, CUX1, LAMA2, SENP6, CCDC62, CADPS2, MOB3B, RBPMS, KCNQ2, ANKFN1, LAMA1, GGACT, BTN3A3, CAMKMT, CCDC3, CELSR1, ID3, SYT1, PSMA8, GNL2, STPG2, LRRTM4, AMZ1, MKI67, FYCO1, ADGRG5, NEK1, NEURL1B, AKT3, FAM171A1, ALKAL1, TMEM26, TSC1, TLK1, SLC39A11, GRIA1, ADAMTS20, PRTFDC1, SUGCT, PALLD, MUC12, NR6A1, SLC25A24, USP45, COL18A1, MGAT5, IDO2, LEPR, CMBL, PMP22, CFAP45, PGAP1, CORIN, LTBP1, OR52K1, ZNF680, SLC22A1, NLGN1, PLEKHH2, GRM7, TCF7L1, NAALADL2, EBF1, CRYBG1, RABL6, MYH14, NRP1, SLCO4C1, ATP13A3, SOX6, BAALC, MR1, EFCAB13, ARHGAP12, JAKMIP1, EIF4B, CLASP1, KCNK17, SLC9B1, UBE2Q2, WDR70, HSD17B11, RALGAPA1, PRKG1, SPAG9, TMPRSS2, UTRN, RGS7, SMARCC1, ZNF248, MKRN2, RBFOX3, ZMYM2, CHD2, GRM1, TLK2, CORO2A, PMS2, OPA3, GLIS3, PIWIL3, BASP1, TNFRSF1B, CCDC187, INPP4B, EPHB2, FAM13A, SDAD1, RAP1B, TBCE, CPD, ARHGAP26, HYDIN, TESK2, STON1-GTF2A1L, ANKS1B, SHC1, GABRG3, GFOD2, CHRM3, CACNA1C, SFMBT2, PLAAT3, SDHA, SYNJ1, THSD7B, SYT14, OLFML1, ZNF562, ATM, RP1, NKAIN2, TET3, CCDC138, RANBP10, RAB3GAP2, WNK1, PLEKHG7, CDK14, DYNC2H1, ZSWIM7, TNKS, SORBS1, ARHGAP30, NDST3, LAMC1, ZBTB20, UBR2, TMEM232, LHFPL6, WWC1, LRRC28, SCIN, ARV1, ANKRD10, AUTS2, FAM20B, SMG5, TOM1L2, DPP10, ZHX2, NUP98, NPAS3, RAF1, NECTIN2, DEFB126, SLC12A8, FBF1, KRTAP9-7, IL17REL, TTC28, LRBA, ZNF385B, MRGPRX4, TNPO1, SH3TC2, CNBD1, ZNF536, HSPA1B, CSGALNACT2, LARP4B, DGKB, GPR37, TPD52, FAM178B, GRM4, B4GALNT3, DTNA, MRPL48, TTC29, CAPN2, SPON2, R3HCC1L, TMPRSS15, MAPRE1, TMCO4, FOXP1, PRKCH, PPARG, SNPH, OR5V1, UBXN7, PLXDC2, CCDC178, JPH3, NCOA1, ADGRA3, ZCCHC7, MAP3K5, DCHS2, PHACTR3, KCNQ1, NOCT, ACYP2, LRRC69, SCN2A, HEPHL1, LSAMP, VSIG8, MYO9B, PAG1, PDCL3, AGR2, EEA1, MBP, SPTSSA, PASK, BCR, JAZF1, IGSF10, CDYL, EDARADD, PIGL, PRKCB, CLDN10, CTR9, ZNF385C, RSU1, DCDC2, DCLK2, TNR, PDE9A, EPHB1, DNAH14, CNTN1, CPT1A, MAP3K9, RAPGEF2, GABRB1, WWP2, DNAI7, FBN2, XKR4, TMEM52B, PPP2R2C, RNF144A, SORL1, COL4A2, MBD2, MYO1D, ZRANB1, BMERB1, PDE4C, MMRN1, PPFIA3, TEF, RUFY2, NMBR, SNCA, CTNNA3, ACAD9, TBCK, GPR157, SOS2, CTBP1, AOPEP, SERINC1, FRMD4B, ROCK2, FREM3, FBXO45, H4C11, C12orf75, SETBP1, PALS1, GPC6, PADI1, BCAS4, SRGAP1, CALD1, SCN3A, ABTB3, ECT2L, SF3B3, NCOR2, RNF111, NTN4, SIPA1L3, IFT54, GOLGA8A, CD58, SPIDR, CALCRL, ASB7, FGF14, FER, LIPC, CCBE1, DNAI2, ELMO1, EML1, FARP2, EPB41, CDON, UMAD1, TMEFF2, CBLIF, DNAH11, DRC8, SREBF2, LRRC38, ADGRG1, TMEM266, NR4A1, TYW1, EHBP1, DIPK1A, NKAIN3, VRK2, RARB, GRIK1, TENM3, TCERG1L, EYA4, PLD1, TMT1A, NMT2, AGBL1, DENND1A, COL4A1, SEMA5A, ATP8A2, KLHDC1, ZCCHC24, WDR27, SUN5, PKNOX2, ARHGAP44, HOOK3, AADACL4, ALK, CARMIL1, MOG, MCC, ZNF148, ZMAT4, CAMTA1, MYOM2, KIF26B, KIF23, CLECL1, HECW1, CABCOCO1, JHY, PIGX, COL22A1, CPNE4, PRPF18, SCN7A, STXBP3, EPHA3, TMEM163, CFAP52, CNST, MORF4L1, ATF3, NCAM2, RNF157, IQCH, RHOBTB1, MMEL1, CNOT6, ADK, PHF19, XCR1, TCF7L2, PTPRD, MPP7, DMRT1, KMO, THSD7A, TMEM178B, SMG6, DSCAM, SNX13, BMPR1B, HERC2, SLC2A12, ADAMTS7, ABCA13, LPP, BLTP1, L3MBTL4, APP, SYNE2, GLIS1, CATSPERD, ULK2, DOCK9, PCP4, C19orf38, PCDH9, NRROS, TNN, PDZRN4, PDE8B, ARHGEF10, PDZD2, DCLK3, DLEC1, FYN, ETFA, DNAH5, ADGRD1, IGSF11, SRRM3, TSNARE1, CMIP, GALNT13, GAB2, KANK1, RPS6KC1, SLC2A14, HCN1, ABLIM1, GBE1, TMTC4, RUNX2, UGGT2, TACC1, ROBO2, ARHGEF4, MYBPC1, USH2A, EIPR1, IL21R, FAF1, RIMBP2, SH3BP4, SPRED2, DOCK3, TMPRSS9, ZBBX, SLCO2A1, ARID2, CLPX, CCDC102B, CREB5, FA2H, TMC7, MAGI1, WARS1, CHD5, CHST15, CPXM2, ZNF862, PDGFD, AK8, TMEM132D, HSPA4L, SMARCA2, CANT1, TRPC4, CSNK1G1, PCGF5, MPPED1, ROBO1, AJAP1, IRAK2, TOX, TSHZ2, CKAP2L, FLACC1, KLRF1, ERVV-1, GRB10, SINHCAF, KIF13A, ZSCAN1, LDLRAD4, PLCB4, HDHD2, HTT, CADM2, KIF6, PCDH15, PFKFB3, PSTPIP2, MUC17, TADA1, FHIT, STIM2, GNA14, MROH8, KY, CASQ2, MARCHF1, TLE6, AGRN, NUP133, TNRC6C, PRICKLE1, FAM53A, SEC14L5, TTC39B, ZNRF3, PIEZO2, NFIB, SREK1IP1, GID4, AKAP6, GSN, COL19A1, HELZ, AKAP13, PRIM2, NCALD, HS3ST2, LRSAM1, CELF4, POLR3C, ITGB8, PLAGL1, STK3, CDK5RAP2, ARHGEF40, USP3, ASTN2, ZDHHC21, AMN1, MEF2C, CSMD3, MAPK4, HOMER1, ILDR1, CNGB3, KCTD3, TMEM233, TMEM132C, RIC3, KIRREL3, DGLUCY, GYPC, DYM, HRH2, SUMF1, CACNA2D4, CNTN4, PRUNE2, HTR4, MTA3, ARMH4, ENPP2, ARID3A, MIER2, LMF1, YAP1, ARNT2, ITGA8, NTRK3, POLR3E, HTR2A, NRG1, THRB, LHFPL3, ZNF727, ZNF7, SLC35F1, RNGTT, DIP2A, EYS, KIAA0319, TTC19, SMCHD1, SYNE1, ZFAT, NME7, LOXHD1, EGFLAM, VPS53, LGR6, ASTN1, CEP70, LRCH3, PRKDC, ST3GAL2, CTNS, GRIN1, CARD11, TMEM255B, NIPBL, ELP3, DPM3, SC5D, ANKRD33B, TACC2, HDAC1, MAPDA, PHLPP1, RAB35, BCL2L13, SNTB2, ZNF268, RAB27B, SHOC1, NUP37, UNC13C, ADAMTS12, GAD2, RAD51B, SHISA9, MYRIP, LCP1, PCBP2, RAD54L2, BBS9, APH1B, ZBTB49, PDE7B, RPA1, ITGA11, FGFR2, ADGRG7, FMNL2, CRMP1, PRKN, VCAN, ARL8B, FNDC3A, NEDD9, MMP26, YBX1, KCNQ5, GULP1, WDR53, SLCO1B3-SLCO1B7, XXYLT1, ZNF484, PAK2, KRTCAP2, RABGAP1, VTA1, REEP1, MAPK10, MGAT1, YARS1, DPYD, TEC, PTGER3, RNF213, UST, PRTG, PKHD1, ALMS1, TAP2, ITGBL1, MANSC1, RABGAP1L, KCNU1, WDR64, FLT1, MAPKAP1, RAD9B, THOP1, DMXL2, ZNF462, MB21D2, TNRC6B, ZNF10, PCSK6, CCT6B, TP73, CCDC57, ZNF215, BIRC3, CYP4F8, TRIM71, SPG11, SAFB2, PLCB1, GLI3, PSD4, TLL1, TENM4, DOCK4, TENM2, OLFM3, SCNN1G, PIAS1, FERRY3, TIAM1, STXBP4, PREP, SH2D4A, RBFOX1, PARD3B, CAPZB, TSPEAR, SNX8, KCMF1, SLCO3A1, ERICH6B, SVIL, STARD13, SGCZ, QNG1, TMIGD2, KHDRBS3, PLEKHA7, PSTPIP1, DCDC1, STK33, RGS12, RHBDL2, SBNO1, JADE1, GRIP1, ZNRF1, SPATA16, ETV6, C1orf21, IRAG2, PROSER2, ELOVL5, R3HDM1, ADD2, IQCN, GUCY1A2, DPT, CRACDL, PTBP3, CHST9, OSTF1, KCNMB4, SFXN5, ZNF804B, HDAC5, ZNF585B, PCDH7, VGLL3, LRFN5, SESTD1, IQCM, DNAH12, PTPRO, SCD5, CYTH3, SCML4, PHF21B, HDGFL2, RTN4R, PTP4A1, RSL1D1, SLC7A13, MKX, CTNNBL1, RUNX1, AGBL2, LRP1B, SVOP, SAMD12, ZC3H11A, SERBP1, PLXNA2, SMYD3, PSMB6, CUEDC1, AFAP1, NOL4, SWAP70, SCOC, DDHD1, EDIL3, C2CD3, GMDS, PARVB, MYO5B, TMED3, TBC1D20, TRAPPC10, HS3ST4, VPREB1, GPNMB, SAMD3, NSD1, RASGRF1, DIP2B, FRMD5, PTGFRN, VPS4A, KHDRBS2, SEPTIN9, CA10, SAMSN1, FUT9, SHPRH, LYZL1, PRX, PCOLCE2, KRIT1, FYTTD1, TMIGD3, SORBS3, FNBP1, PBLD, FAM149A, ZNF701, FDFT1, SMCR8, SIN3A, ZNF737, SNX3, TM4SF4, HDAC9, PTPN9, ACACB, DNAH9, ADORA2B, ATF6, DBF4B, CHODL, RTKN2, ABL2, SASH1, DLC1, MSR1, CDK19, PTCH2, GVQW3, CTNNA2, ATP8A1, DLGAP2, ABCA8, TCAF2, MYB, ABCG8, LRRFIP1, INPP5D, TTC39C, SLIT3, CFAP54, MYOM1, CNTNAP5, ADGRL2, SLC6A5, DGKZ, CCN4, GTPBP10, USP49, KIAA1328, ROR1, GLYATL1, ELMOD1, EIF4H, SUN1, KCNK13, ZNF827, COQ8A, KDM4C, GALNT17, MYO3B, MYLK4, MCTP1, TGFB2, ADAMTS2, ATG4C, TPD52L1, EPHA6, FGGY, ZFPM2, ARHGEF28, IER3IP1, MAN1C1, CDH22, LONRF2, TRMT9B, PAH, SLC9A9, MYO3A, CTTNBP2NL, WHR1, PADI4, OPRD1, CDC14A, GNAQ, NOX4, POLR1D, FAM227A, TFDP1, ATP13A4, TBX1, PTDSS1, PPP1R9A, LRIG3, CBL, BCAS3, ACVR1C, GYS2, CR1, ME3, PARP8, SPINT2, XPO6, ANTXR2, ANK3, MTUS2, HK1, BEND6, ABCA1, NOS1AP, IGF1R, KCTD8, PCSK5, RIT2, FRMD1, GRK3, RNF130, KLF17, AMPH, GFRAL, SPMAP2L, SERGEF, RP1L1, SLC14A2, SLC4A10, CRACR2A, ZNF500, PTPRM, PARVA, FRMPD2, PDE4D, DDI2, GPATCH2, CRTAP, FRMD4A, TTC7B, ADAMTS17, CACNA1A, SPMIP7, SRCIN1, LRRC8B, BACE2, QTMAN, KCNQ3, MLH1, GPRIN3, HNRNPD, PLEKHD1, ZNF620, LRRK1, CTNND2, DENND4C, XIRP2, ODAD2, ACSL5, GRM5, PEX5L, GDA, USP36, CA12, POU6F2, PPP6R2, TBC1D26, SLC35D2, AGAP1, ZFP41, PSD2, RETREG3, ACAP2, TRERF1, ZNF778, TADA2B, ATG5, PNO1, SLF2, SPTLC2, THBS3, ZNF814, SLC10A7, TM9SF2, KLHL1, LMOD3, RHOA, PADI3, ITPA, DST, SPATA21, KCNN2, DDX60L, PARD3, ABHD2, CENPP, NELL1, PLEKHA5, ANO5, CERS3, VPS13C, EVC2, KCNAB1, RIOK1, CA8, NCOR1, CSTPP1, ZFP82, VAC14, RNF20, WDPCP, RAB2A, CACNB2, CHN2, RCSD1, INPP5F, CD34, TMEM268, CPS1, TTLL11, SLC5A12, TMEM108, APBB1IP, MAN1A2, RAMP2, PIGT, GLB1, MGAT4C, EPB41L2, PTPRR, PDE11A, CEP72, IPO11, CLASP2, NRG3, TBC1D1, APBA2, BCL7A, CYP19A1, GHRHR, NAV2, TMCO5A, DCAF5, LRRC31, BSDC1, MIPEP, MLLT3, TBXAS1, STRN, MND1, ATP8B1, MICU1, TSC22D2, ARHGAP17, GALNT18, PLCE1, SLC2A5, ARHGAP25, ATF7IP, NANS, TXNDC2, NAV3, ATP9B, SPAG16, CSRNP3, SLC7A1, KSR2, TMEM123, MEIS1, ARHGAP40, MED24, MICU2, MRPL21, TAFA1, LPAR3, RFTN1, BMPR1A, DOCK1, ELF1, MOV10L1, ZNF879, LRRC4C, EPB41L5, CYFIP1, LAMB2, PSTK, SLC44A5, TMEM156, KCNH7, PLCG2, CFHR2, CR1L, AGO2, PXDNL, SERPINF2, RIMS1, NUP205, APBB2, KIAA0232, NXPH1, SLFN14, SORCS1, GMPS, KIF16B, C1QTNF9, COBLL1, MECOM, COXFA4L3, KCNJ6, TSEN2, SUMO1, MARCHF6, AGPS, SLC71A2, SPSB4, VPS8, SEC63, VPS13B, GTF3A, XPR1, HPSE2, PSMA2, ZBTB11, ESYT2, RORA, PTCH1, GLI1, MACROD2, SPINT1, EML5, GRM3, IARS2, CALN1, MED12L, CAMK1D, ATXN1, KATNAL2, RPTOR, MTA1, PBX1, PPFIBP2, RERG, ARHGAP22, USP47, KLRG2, SLC25A48, B3GALT1, SLC15A1, TRPM1, SEZ6L, OCA2, GTF2IRD1, HIRA, INO80, CSNK1A1, CDH19, KYAT3, AFG2A, GLT1D1, PRMT7, GABRA5, KLK2, ACBD6, RYR3, LHPP, RPS6KA2, HIPK3, AOX1, MALRD1, TUSC3, SH3PXD2A, TRPM8, LRRC4B, SF3A1, SLC1A2, ATP10B, BPTF, PPFIA2, CFAP221, TEX22, GBGT1, LINGO1, ZNF219, FAM78B, DPH6, RBM4, STAU2, TBC1D22A, OTOGL, IL33, EXT1, SNX31, RSRP1, ASAP2, ARHGAP32, B3GAT1, CCDC149, KLHL42, TMTC1, CAMK2D, ANKLE2, ITGA9, DCPH1, ADGRL3, ATIC, HACE1, SLC23A2, FAM184A, CCDC50, SLC35F3, CUL3, PHF14, SRPK2, NEBL, TTLL5, RAP1GDS1, CES5A, KLF12, P3H2, RASSF5, CPAMD8, ZCCHC14, TUBA1C, NTN1, CPNE8, RELL1, PBX3, POLH, MSI2, CCDC175, DIP2C, PRKCE, ADCY2, MSMB, MYT1, AGGF1, ZNF699, GNG11, SRL, RIN2, EPHA5, TRPM3, ARMC9, SHTN1, TG, RHOF, GLG1, SCN8A, ARIH2, AP1M1, SLC35F4, TEK, FARP1, PRDM11, SULT1C3, PXDN, TUBGCP4, UGT3A2, RFX3, UPP2, UTS2B, EEPD1, CFAP70, EML6, TAOK1, SEMA3E, COLEC12, ERBB4, ZNF766, AMBP, NR3C1, IL34, TBC1D10A, MAP3K12, KIAA2012, FARS2, FAM3D, PSMA1, FOXN3, DNAH7, SLC19A3, MAML3, ZNF383, TSKS, EXOC6B, PRMT8, CD6, XPO4, HERC1, MFHAS1, RASEF, PPM1E, CDH18, DNAJC25-GNG10, STOX1, TMEM170A, PDZD7, STX18, ADCY3, SHANK2, RSPO2, ERICH1, CPT2, PINX1, ANKRD55, IFT43, DTNBP1, LACTB, CERS6, CPNE5, SYN3, IDE, CCDC88C, DOCK8, ACTA2, MROH1, NID1, SBF2, KCNMA1, GFOD1, TMEM182, NCOA3, COL11A1, RIMS2, ATRN, FBXL3, ATP6V1E2, RYR2, DPP6, ASCC3, MMAA, BMAL2, PROS1, AGBL4, KPNA7, UCMA, FTCDNL1, MAGI2, TAFA5, CDH13, FAT3, AASS, PRR16, KCNH1, SMLR1, KAZN, TC2N, MLPH, SIDT1, SCAPER, MMP25, REV3L, SPON1, CUL5, HIVEP2, ATXN2, SLIT2, PIK3C2G, LAMP3, PCNT, TUB, PKD2, MS4A2, SLC24A3, PIKFYVE, SND1, ASIC2, ANKRD45, CTIF

Column: 13059_2026_4247_MOESM2_ESM.xlsx-Table_S87-Table_S87_Candidate_genes_under_long-term_balancing_selection_that_are_shared_across_species; 13059_2026_4247_MOESM2_ESM.xlsx-Table_S91-Unnamed_2
Genes (33): CSMD1, CDH13, OPCML, EPHA6, TMTC2, CNTNAP2, PSD3, HLA-DRA, CNTN3, ACP3, HLA-DQB1, ITGA8, ALDH5A1, CNTNAP5, HLA-DQA1, RAB3GAP2, CCDC3, BAALC, SLC30A8, LYPD6B, UNC13C, LUZP2, PHOSPHO2-KLHL23, SEMA5A, NELL1, ADAM18, SGCZ, GABRG3, HLA-DPB1, ITPRID1, CNTN5, HLA-DPA1, TUSC3
